Paper: PMC5360272
Gene lists read by software from the paper's tables and supplementary files (Rummagene). Names were converted to human gene symbols, whatever the organism studied; row order is not kept.

Column: pone.0173981.s002.xls-Gene_Table-Unnamed_3; pone.0173981.s002.xls-Fold_Regulation-Unnamed_1
Caption: This includes original PCR array data from keratinocytes.(XLS)  Click here for additional data file
Genes (373): ACKR4, ACTB, ADORA1, AHSG, AIF1, AIMP1, APCS, APOA2, APOL2, APOL3, AREG, AZU1, B2M, BCL6, BLNK, BMP1, BMP2, BMP3, BMP7, C3, C3AR1, CARD18, CAST, CCL1, CCL11, CCL13, CCL16, CCL17, CCL18, CCL19, CCL2, CCL20, CCL21, CCL22, CCL23, CCL24, CCL25, CCL26, CCL27, CCL28, CCL3, CCL4, CCL5, CCL7, CCL8, CCR1, CCR10, CCR2, CCR3, CCR4, CCR5, CCR6, CCR7, CCR8, CCR9, CCRL2, CD14, CD180, CD27, CD28, CD4, CD40, CD40LG, CD70, CD74, CD86, CEBPB, CKLF, CLC, CMTM1, CMTM2, CNTFR, CRP, CSF1, CSF2, CSF2RA, CSF2RB, CSF3, CSF3R, CTF1, CX3CL1, CX3CR1, CXCL1, CXCL10, CXCL11, CXCL12, CXCL13, CXCL14, CXCL16, CXCL2, CXCL3, CXCL5, CXCL6, CXCL8, CXCL9, CXCR1, CXCR2, CXCR3, CXCR4, CXCR5, CXCR6, CYBB, CYP26B1, DOCK2, EBI3, EDA, EPHX2, EPO, EPOR, ERBB2, ERBIN, F11R, F2, F3, F8, FASLG, FGF1, FGF10, FGF12, FGF2, FGF7, FLT3LG, FN1, FOS, FPR1, GAPDH, GDF2, GDF3, GDF5, GDF6, GDF9, GFRA1, GFRA2, GHR, GLMN, GPI, GPR68, GREM1, GREM2, GRN, HDAC4, HDAC5, HDAC7, HDAC9, HPRT1, HRH1, IFNA1, IFNA14, IFNA2, IFNA4, IFNA8, IFNAR1, IFNAR2, IFNB1, IFNE, IFNG, IFNGR1, IFNGR2, IFNK, IFNL1, IFNLR1, IFNW1, IK, IL10, IL10RA, IL10RB, IL11, IL11RA, IL12A, IL12B, IL12RB1, IL12RB2, IL13, IL13RA1, IL13RA2, IL15, IL15RA, IL16, IL17A, IL17B, IL17C, IL17D, IL17F, IL17RA, IL17RB, IL18, IL18R1, IL18RAP, IL19, IL1A, IL1B, IL1R1, IL1R2, IL1RAP, IL1RAPL2, IL1RN, IL2, IL20, IL20RA, IL21, IL21R, IL22, IL22RA1, IL22RA2, IL23A, IL23R, IL24, IL25, IL26, IL27, IL2RA, IL2RB, IL2RG, IL3, IL31RA, IL32, IL33R, IL36A, IL36B, IL36G, IL36R, IL36RN, IL37, IL38, IL3RA, IL4, IL4R, IL5, IL5RA, IL6, IL6R, IL6ST, IL7, IL7R, IL9, IL9R, INHA, INHBA, INHBB, INS, IRF4, IRF7, ITGB2, ITIH4, KITLG, KNG1, LBP, LEFTY1, LEFTY2, LEPR, LIF, LIFR, LTA, LTB, LTB4R, LY75, LY86, LY96, MDK, MEFV, MGLL, MIF, MMP25, MPL, MSTN, MUC4, MYD88, NAMPT, NCR3, NFAM1, NFATC3, NFATC4, NFE2L1, NFKB1, NFRKB, NFX1, NLRP12, NMI, NODAL, NOS2, NOX5, NR3C1, OLR1, OSM, OSMR, PARP4, PDGFA, PDGFB, PF4V1, PGLYRP1, PLA2G2D, PLA2G7, PPBP, PRDX5, PREX1, PRG2, PRG3, PRL, PRLR, PROCR, PROK2, PTAFR, PTGS2, PTN, PTPRA, PTX3, PXMP2, REG3A, REG3G, RIPK2, RPLP0, S100A12, S100A8, S100B, SAA4, SCUBE1, SDCBP, SECTM1, SELE, SERPINA1, SERPINA3, SERPINF2, SFTPD, SIGIRR, SIGLEC1, SLCO1A2, SLURP1, SOCS2, SPACA3, SPP1, SPRED1, SRGAP1, STAB1, STAT3, SYK, TACR1, THPO, TIRAP, TLR1, TLR10, TLR2, TLR3, TLR4, TLR5, TLR6, TLR7, TLR8, TLR9, TNF, TNFAIP6, TNFRSF11B, TNFSF10, TNFSF11, TNFSF13, TNFSF13B, TNFSF14, TNFSF15, TNFSF18, TNFSF4, TNFSF8, TNFSF9, TOLLIP, TPST1, TRAP1, TTN, TYMP, VEGFA, VEGFB, VEGFD, VPS45, XCL1, XCR1, YARS1

Column: pone.0173981.s001.xls-Gene_Table-Unnamed_3; pone.0173981.s001.xls-Fold_Regulation-Unnamed_1
Caption: This includes original PCR array data from endothelial cells.(XLS)  Click here for additional data file
Genes (89): ABCA1, ACE, ACTB, APOA1, APOB, APOE, B2M, BAX, BCL2, BCL2A1, BCL2L1, BID, BIRC3, CCL2, CCL5, CCN2, CCR1, CCR2, CD44, CDH5, CFLAR, COL3A1, CSF1, CSF2, EGR1, ELN, ENG, FABP3, FAS, FGA, FGF2, FN1, GAPDH, HBEGF, HPRT1, ICAM1, IFNAR2, IFNG, IL1A, IL1R1, IL1R2, IL2, IL3, IL4, IL5, ITGA2, ITGA5, ITGAX, ITGB2, KDR, KLF2, LAMA1, LDLR, LIF, LPA, LPL, MMP1, MMP3, MSR1, NFKB1, NOS3, NPY, NR1H3, PDGFA, PDGFB, PDGFRB, PLIN2, PPARA, PPARD, PPARG, PTGS1, RPLP0, RXRA, SELE, SELL, SELPLG, SERPINB2, SERPINE1, SOD1, SPP1, TGFB1, TGFB2, THBS4, TNC, TNF, TNFAIP3, VCAM1, VEGFA, VWF
